Source: Rummagene, which extracts columns of genes from supplementary tables. Genes are given as human symbols even where the study used another organism, and not in the table's order.

Genes (10): CHEK1, EME1, ERCC2, LIG3, MEN1, PARP1, PNKP, POLA1, RBBP8, RECQL5
Column: vbac084.nxml--Gene_name
Caption: MEN1 and CHEK1 were predicted as cell-essential with a score of over 0.85 (see **Table 5**)  The 10 genes with lowest Z-scores in the MCF7 cell line, together with the predicted likelihood of cell-essentiality given by our pan-cancer classifierPOLA1MEN1PNKPLIG3CHEK1EME1RBBP8PARP1ERCC2RECQL5

Paper: PMC9681200
